Paper: PMC12050414
Gene lists read by software from the paper's tables and supplementary files (Rummagene). Names were converted to human gene symbols, whatever the organism studied; row order is not kept.

Column: EVA-18-e70101.nxml-TABLE_5-Gene_symbol
Genes (20): CIRBP, CASQ1, HSPB8, SUMO1, MECP2, HTR1B, CRYAB, EIF2B1, PDCD6, TCIM, DPPA3, KCNQ1, DNAJB1, HSBP1L1, ADM, CETN1, PCGF6, GNAS, RPA3, MT-CO2
